Paper: PMC9356015 (part 2 of 2)
Source: Rummagene, which extracts columns of genes from supplementary tables. Genes are given as human symbols even where the study used another organism, and not in the table's order.

Column: 41598_2022_17604_MOESM2_ESM.xlsx-DE_individuals-symbol
Caption: cortex tissue from ten mice (Df[h15q13]/+) reported by Gordon et al.19 and Al-Absi et al.1**2**  Supplementary Information 2
Genes (2209): MRPL10, GPR153, IRF3, MRPL51, PNRC2, MFAP3, SERINC5, CPEB2, RPGR, RASAL3, DDX41, SLC8A1, PIGU, FCRL6, OGT, CREBRF, TNRC6B, HNRNPH3, AGAP1, OPA1, RASSF7, ABHD12, SF3B1, CARD8, PRR5, PTPN12, ZNF280D, ATP2B1, ZNF281, NRIP1, B3GAT3, KTN1, UBR3, FKBP11, GIT2, KRTCAP3, TMC8, EP300, RPL18, PIP4P2, CUEDC2, CPEB3, ARL2, RUNX2, CCDC186, CYP4F3, LTBP4, DISC1, POPDC2, PIK3CA, RHOF, CLINT1, MRPS21, CCN3, CNTRL, TTF1, BROX, TPP2, PLSCR1, WSB1, GORAB, DHX40, SIPA1L2, NCOA3, LAG3, SMYD3, FCAR, BCLAF1P2, KLHL2, ANKRD13C, RPS6KA3, FAM241A, FLVCR1, BLOC1S6, ZNF516, DNPEP, RNPC3, HEATR5B, SGK3, OTUD1, CLDN12, IDH3B, MRPS12, KRAS, ITPRID2, C19orf53, GPR155, FBXW5, KAT6A, CTSW, STK26, LMF1, DYNC2I2, RPH3AL, SAMD10, CCP110, PCMTD1, TENT2, FMR1, MPND, ZNF160, RAPGEF6, RPL3L, ZFP36L1, NAIP, IKBIP, KCNAB2, IFIH1, ATP13A3, TARBP2, GPBP1, PDE3B, ACER2, PAXX, CCNT2, RBBP6, SLC6A6, MTMR1, KMT5B, MRPL36, SLFN12, PAQR8, DENND5A, MTMR10, EBF4, NME3, FHDC1, CUTA, RHOT1, ATP11B, AUP1, PROK2, KDM7A, ITGB1, NSRP1, ATL2, PJA2, PLEKHJ1, CPEB4, ASIC3, SLC2A4RG, PLAAT3, SNRPA, ADAMTS10, LPGAT1, COPS6, MAP2K4, SNAP23, AGO2, TM7SF2, AKAP10, PIK3AP1, DBP, TAF1, CDC50A, PLXNC1, BANF1, SLC17A5, TFRC, MYDGF, GMCL1, MORC3, PLAG1, ERGIC3, ZNF581, ASB7, NEIL1, ATP8A1, ANO6, TMEM87B, SETX, TRIM41, RTN4R, UNC13B, TMX2, HDAC10, C5orf15, GPR15, PAK6, DOCK4, JAK2, BCL6, LLGL2, MR1, PRSS23, FAM174A, MDK, ZYG11B, PRR36, SLC67A2, IZUMO4, RNF145, TAB2, VPS16, MIF4GD, R3HCC1, HECW2, CACNA2D2, CRIP3, DTX3, PRKCE, ZNF429, USP25, HOOK1, ATAD2, FNDC3B, ZNF577, COMMD4, ASH1L, C8orf82, NCK1, ADAM17, DDX49, TNFSF13B, TCF20, TAB3, XRCC3, PHF6, ADAM9, TMEM67, ATG2B, MTLN, NAA10, FAM217B, PLD6, FAU, ZNF770, CLK1, TMEM150A, KDM1B, LIN54, SGSM3, MC1R, PPTC7, TIMM13, CD151, NHERF1, MAGED2, HECTD1, IFI44, FBXO11, DDX17, LRRC43, SUSD6, SYNE3, BRAF, ATXN1L, TMEM141, APPBP2, ATF2, BLK, YIF1B, KIF2A, FOXN3, TXNRD2, CRIP1, MOB1B, STX1B, LIM2, LAMP3, DCTN4, CD79B, INTS6, TP53I13, SLC26A2, IGFBP2, BICD2, HOPX, EDEM1, MYLIP, ZNF414, LMBRD2, DGKK, ZNF254, MARCHF7, NPTN, RAB3GAP2, ROCK2, CDK2AP2, SIGIRR, PLXDC1, CYB561A3, ZFAND5, FGFR1OP2, ADPRS, ARID4B, LIMS1, SORL1, MICOS13, ARHGAP18, FOXO3, ZNF24, WDR18, TDRD9, RNFT1, CXCR2, TELO2, TP53BP2, PLAC8, MYL5, PRADC1, PLXNB1, AMH, TSTD2, LTN1, TSPAN33, ATRX, DPY19L4, PAG1, ZNF598, TNPO1, CEP295, IL6R, CCDC121, SRSF10, CDKL5, BLZF1, KIR3DL1, SPCS1, CENPX, CALB1, TTC14, PHF20, RNF19A, ISOC2, EXOC1, SLAIN2, PLEKHA3, ZNF292, DDX6, SLC25A45, PPFIA1, F2RL1, ZNF852, ZNF511, TEDC2, NKG7, MRPL11, RTKN, RPL3, WDFY3, ACSF2, HLA-DPB1, IFIT2, TMEM120B, ATP7A, SNX17, NIN, TRAPPC6A, RALGAPA1, SENP6, LTK, FAM91A1, BOK, THOC2, ACCS, CYP2D7, ATP11C, COA3, UBQLN2, TTC33, CD247, ADGRG1, RXYLT1, BAIAP2L2, PHPT1, RPS16, SLC16A11, RSRP1, UBXN4, LPCAT2, SLC38A2, RANBP9, SMCR8, TMEM143, GIPR, IFI27L2, NDUFA11, VARS2, MPHOSPH9, RNPEPL1, DOK2, AGO4, PNISR, RASGEF1A, CIAO3, HMG20B, KIDINS220, ITPA, MRPL55, PRMT7, PPP1R15B, SNF8, F12, EVPL, NDUFB8, AK9, KIAA0586, PIH1D1, LIN7B, C1orf159, FRS2, KIR3DL2, ZNF236, SOAT1, TCF7L2, PDP1, SMPDL3A, DLG1, TLR8, TKTL1, P2RX5, SH2D2A, EPC1, MEGF9, GLYCTK, CERCAM, EMP3, SLC71A2, ABI3, PTPN7, AMD1, GNL3L, ZDHHC20, TRMT2A, PLEKHH2, ZC3H13, ADA, TOPORS, RSBN1, PPIL4, SEC24A, SLC25A1, NBPF15, PLAAT4, RPS9, THUMPD1, ATP5PO, AFF1, CBL, CSGALNACT1, NT5C, ABITRAM, CD46, TPGS1, HRH4, RPS14, WNT10B, CCDC9B, COL6A2, RELCH, DVL2, YTHDF3, PGGT1B, RSPRY1, ITGA6, BABAM1, UQCRC1, UFL1, CORO6, RNF6, TLE4, CACNB1, EPAS1, GOLGA6L9, QARS1, LSM2, SHOC2, GZMK, LSM7, HEXD, INO80D, DGKH, FAM3A, KMT2D, RSBN1L, B3GALT4, FBXW11, CREB1, TNFRSF13C, PRPF40A, KPNA4, PTPN11, ABHD18, PPAT, WFIKKN1, CHORDC1, ARID2, TRMT1L, SYNGR1, ACTR1B, RAB11FIP2, LMF2, UBASH3B, CD22, PET100, ZFX, MIF, CUL3, WDR47, KLHL8, AFDN, ZNF219, NFE2L2, TSPOAP1, CASP8AP2, CHMP1B, LRCH1, SLCO4C1, RCBTB1, LRRC69, FAM8A1, OTUD4, S100A1, MXD1, GHDC, AASDHPPT, ARL6IP6, AGL, ZNF185, CIAO2B, ME3, PRRC2C, MYC, RAB22A, PIK3C2A, REV1, COMMD1, NMB, XPNPEP2, MGAT4A, OSBPL7, STAG1, KDM3B, DEGS2, SLMAP, LUC7L3, OGA, SPIB, YTHDC2, KLHL6, RBM12B, PFKFB3, COMMD7, IDH3G, CAPN10, KRT73, PSMC5, HELZ, STYXL1, PHKG2, EIF2B3, MGAM, NAXE, CCL5, VEGFB, SNRNP40, GOLPH3, CEP192, NEK7, CORO1C, ZNF41, ZNF322, C1orf122, AFF4, PAXBP1, CAMK4, OASL, AVL9, SRPK2, ZNF81, SCYL2, AIDA, ABHD14B, ADAM10, ASXL2, DHPS, SLC1A7, ARHGAP5, HRAS, COLGALT2, PTPRC, CELSR1, RAD9A, SDCBP, ZNF844, HBP1, SEC23A, ZBTB1, SLC2A8, XCL1, PGAP1, ANKRD28, PPP4R2, DGKQ, LRP3, GBP1, SOS2, HES6, DGCR6L, HAGHL, SELENOW, GKAP1, CENPB, WDR44, ATAD2B, TRIM24, USP32, FBXL3, KLK1, PRRG4, BNIP2, DGKZ, CDC42EP1, APRT, RALGAPB, THOC6, CNST, FCHO2, ITCH, SMNDC1, CCDC93, MED13, ITM2C, ZGLP1, CYLD, UBLCP1, TSPYL4, SMDT1, SREK1, LZTR1, ZNHIT2, MXRA7, MGMT, TRARG1, RPS28, PDE6G, TAF4B, FBXO38, MAPK6, MYO1G, H2BC18, PCED1A, ZMYM2, AZIN1, ACD, MVB12A, BIRC2, CBLL1, PRPF38B, KMT5C, ARFRP1, DENND1C, ZNF674, KIFC2, RUVBL2, GNB1L, BDP1, SP100, NEMF, SIVA1, DSTYK, ETV3, ATP11A, EIF2S3B, LEPR, APC, CAPN12, BRMS1L, TXNRD1, MAN1B1, E2F3, NUMB, FAN1, THAP2, DPM3, CTNNBIP1, OOSP3, BATF3, ARID4A, TSTD1, S1PR5, CHPF, HLA-DMA, EIF3A, RYBP, PEX16, CDK5RAP3, ARHGAP44, DNHD1, NUFIP2, CISD3, C1GALT1, MIB1, MMAB, MRPL54, FBXO30, CRK, KBTBD7, PRPF31, MAP3K2, ZNF644, ZNF217, ERCC6L2, DHFR2, METTL26, SLFN5, CD300H, ST8SIA4, RGPD1, B4GALNT4, CD3D, EXOC8, MUS81, KIF5B, STAG2, CCDC126, TOP2A, ARL13B, HLA-DOB, CPD, ZBTB37, TRAPPC2L, EFR3A, DNAJC13, RAP1B, OSBPL8, NMUR1, NELFB, ECH1, DICER1, NDUFS8, PCF11, RBMS1, OSM, ADD3, CEP83, GOLGA4, TMF1, ABCA1, DRD4, BRWD1, NRBP2, PRDM10, CDC42EP3, THAP5, ANKHD1, MKLN1, ZZZ3, FRY, THBD, NOXA1, TRIM33, NUDT22, PIK3CG, CCNL1, IQGAP1, DPP7, DCK, DEK, SULF2, RBM47, SPART, CLDND2, CIPC, TMBIM4, GPR162, CATSPERG, EML3, TMEM102, SEC24B, NDUFB9, CACNB3, LRRFIP1, ELF2, IL1R1, N4BP2, CARNS1, MARCHF9, RPL13, FAM13B, BSPRY, TRAPPC6B, NUP58, AP1G2, ADNP2, SPEN, PRMT1, PUM1, CYC1, TMIGD2, REEP2, GPD1, HMG20A, TTC38, TRAPPC10, BRICD5, ZSWIM6, SKAP2, RRM2B, PLCH2, CEP120, PRKAA1, DLGAP5, TLK1, ATF7IP, FSD1, REX1BD, PTPN13, STEAP4, MON1A, SLC2A3, MRPL24, DHX29, ZFR, IL7R, GPR180, NDUFAF3, ATP6V1A, RPS19, CLIC3, SETD5, HIP1, NUTF2, GPRC5C, COX8A, MOGS, TMEM106B, PLEKHM3, MTG1, SLC10A3, RNF25, USF3, USP22, KLHDC4, VEZF1, TMEM43, SPTBN5, IPO8, RC3H1, TCP11L2, TASOR2, CD244, SMARCA2, EPB41L5, PPP4R3B, SLC35B3, AKR7A2, PDLIM1, ARRDC1, DHX15, RPUSD3, LGALS8, DMKN, SLC39A3, ACY3, FPGS, TBK1, RNF187, ANKRD44, KIF13A, TPST2, ZAP70, POLR2L, CNOT1, TMSB10, PIWIL4, YOD1, JARID2, CHM, AKR1C3, ZNF493, MCRIP1, ADSS2, CYB5R2, SBNO1, APAF1, ORMDL2, PLEKHF1, TAOK1, CHD7, NEK4, STK25, ASTL, TOB1, FZD1, ZNF33A, DHX33, TTC32, KRT72, MTPN, EEA1, GPS1, LEPROTL1, MSL2, BOD1L1, PIK3R3, B4GALT5, ZMAT1, YIF1A, BBS10, FBXL6, YJU2B, THEMIS, SSH2, DUSP16, CRTAM, KCNN4, NRBF2, CUL5, BLTP3B, AP5M1, LRRC23, MAP4K1, FKBP10, RABGAP1, EIPR1, ARFGAP1, CIMAP2, PVALB, FAM133B, NDUFB2, ERI2, RLIM, ARRDC4, RNF208, C2CD5, FASTKD4, MZF1, TRPT1, ATP6V1F, CREB3, RNF38, TAS1R3, GTF3C5, MGAM2, RNF13, TBX21, PPM1B, RAB3GAP1, FBXW7, NIT2, MIB2, HSD17B8, GZMB, SEC61G, PHGDH, OSTM1, ACADVL, TOR1AIP1, PARP3, ZNF267, NACAD, ADNP, JMJD1C, PTAR1, GPR27, ZNF776, SAMD9, CDPF1, NINL, HGH1, TBC1D14, TACC1, MFSD12, PCYT2, FGD4, SLC22A15, RBM25, CXCL1, FOXO1, NCOA6, PDE4B, ROCK1, EIF4G3, RPS6KA4, ZNF106, PGM5, VPS4B, COMTD1, FAAP100, FIBP, POLK, FLAD1, ACBD3, PRKCB, DSC1, TMEM123, RBM41, PPP1R16A, ETS2, NUDT14, STRN, NDUFB7, VILL, USP8, FADS3, PHC3, SURF2, VPS54, FAM131B, RNASEH2C, SERPINB8, ERCC6, GARRE1, KRTCAP2, XCR1, SLC75A1, BRD3, ITPRIPL1, RAMP1, TIE1, GALNT9, MCRIP2, CIB1, TAS2R40, SYCP2, RNF5, CEP162, RBL2, TMEM160, CORO2B, TET3, ACSL3, DSE, PAK2, DCP2, ZNF430, NCAPH2, GNGT2, HBG1, PPOX, TMEM163, ANKRA2, BTG2, RND2, CACFD1, KLHL9, IREB2, PIGZ, NCR3, MCMBP, CD81, WASHC4, CEMIP, PAQR7, MCM4, POLR1C, SMC4, PPP1R21, ZNF16, SCML1, ANAPC2, PRPF18, PDZD4, ZNF761, SGSM2, ABCD2, CSNK1A1, RNF111, ARFGEF2, RHOT2, ARGLU1, ZNF35, ZNF579, ERAL1, CASS4, FNDC10, FBXO33, TM2D3, TMED3, RPL32, SH3GLB2, SERPINB6, GPAA1, STYK1, FBXO28, GFER, TBC1D10C, NAA80, EBP, ZNF550, ATP5MC2, EIF3G, ELMO3, PYCR3, OSGIN2, ARNT, ZEB1, TSEN54, VCPIP1, XRN1, PTGS2, MTF1, RING1, PKN1, CHID1, SNX16, DDX60L, RNASEL, RESF1, OSBPL5, POMC, RELL1, ACTR2, TMEM208, DHRS1, MOSPD3, MPZL2, TIMM10, BCAT2, CREB5, MAML1, LGR6, CDK14, SSBP4, GNA13, TTC16, FAAP20, EIF5A, CEMIP2, AKIRIN2, TSR3, PPP1R3B, HEATR5A, CHSY1, UBR2, ABHD3, MBNL1, CD160, GADD45GIP1, CD274, FOXN2, FYB1, SAXO4, PGPEP1, TMEM272, CXCL8, COL19A1, TRPV2, GOPC, BLOC1S1, JAG2, CCNG2, PLD4, NAMPT, IFIT5, GUCY1B1, ESR1, CCDC47, HSD17B13, QKI, CCR1, NR2C2, SVIL, RBFOX3, TRIB1, ECI1, FAHD2B, TENM1, ESCO1, ZFAND2B, TLR4, ZFP57, ZBTB11, PSMG3, PRKAG2, ZNF117, RICTOR, PIGQ, CHD2, GALNT7, RIC1, LAD1, COPZ2, KLF13, ZFP36L2, BTAF1, GCC2, PDZD8, HMGCR, RMND5A, PTBP3, TMEM219, HCST, PELI2, SPTLC1, GABPA, NDUFB11, FOSL2, ADGRE2, BBIP1, ITPR1, SGTB, RPL26, DENND4C, REV3L, ING3, SMG1, VIPR2, KMT2C, TBX6, IPO7, TMOD3, C21orf91, AP4E1, ENO3, SEPTIN1, CEL, ERBIN, AGO3, SMC3, SNRK, H2AX, GK, IQGAP2, PUM2, GOLM2, ZNF891, SLC67A1, C22orf15, MATK, PDCD4, NTHL1, IGFBP7, RSF1, CCNK, SLC35F5, SOS1, YPEL2, TENT5A, ZNF700, CYB561D2, ALG10B, BRWD3, MLLT10, CACNA1F, RNF149, HAX1, CPTP, ENTPD4, COL6A1, DRAXIN, TLDC2, NSD3, DUSP2, C8orf76, ETFB, WDR74, FAM153A, NAALADL1, KIAA0825, ANKRD53, RASSF1, RECQL5, CEP170, AKIRIN1, GPATCH2L, ZNF683, FCSK, RGPD2, RPS6KB1, MIER1, SNAPC2, KMT2E, PWWP2B, KIR2DL4, RPL18A, SFXN4, SPAST, ZBTB18, ATXN7, FBXW4, CRACR2B, FAM50A, KLHDC3, PIDD1, MINDY2, CDV3, SEL1L, WASHC1, WBP4, SMARCD1, CERT1, SPP1, ZMYND19, WNK1, CEP85L, KANSL1L, SETD1B, MTDH, DCTPP1, P2RY1, METRN, FPR2, EXOSC7, MYO10, S100A4, APPL2, MOSMO, ZNF486, NDUFAF8, PPIP5K2, AFTPH, WDR46, INPP4B, IL32, GALE, KCNJ2, LBR, EEFSEC, DMXL1, NSMF, CYSLTR1, USP53, NHS, DCXR, BAZ1A, ATOSA, RAB14, TRAPPC8, SCCPDH, BPTF, POFUT3, DDX60, MAP3K1, BRCC3, C12orf75, ACSL6, IFIT3, GSTP1, ETHE1, DDX3X, SH3BP1, ITPR2, TMEM175, STK17B, UBE4A, ROBO3, PTP4A1, SPON2, SPTY2D1, KDM5A, ATP5ME, RC3H2, DENR, PRDM5, NEIL2, AJM1, BTBD6, DCAF4L1, CEP19, B4GALT7, PLAGL1, ANK3, RNF126, TSC22D2, LATS2, PHF2, RACK1, RTN4, VPS51, HEATR9, ZNF296, CCHCR1, KCTD9, BICRAL, OXR1, PNPT1, RPUSD1, ANTKMT, TSLIG2, DDTL, ZMYND10, DOCK5, SAMM50, ATAT1, FNDC3A, FAM174C, RFX3, COPZ1, TUBB4A, ETS1, PSIP1, GGA1, IRS1, NRSN2, TSSC4, LIG4, GMPPA, NUBP2, STRC, ANKS3, LGR4, PHIP, HIGD2A, C12orf57, SLTM, TSPAN32, SLC4A7, SMYD5, CD8A, CDK17, LYST, VPS13B, PPP1R12A, HIF1A, TMEM205, DMTF1, INTS11, ISYNA1, DDO, MYSM1, CLCF1, PRSS22, HERC4, ELF1, RAD21, LRRC37B, ARRDC3, ERCC1, REEP4, PMAIP1, SETD2, CD302, BLTP1, RPS15, FAM89B, PPP1R14B, AIP, NUP50, BTBD7, URM1, TCEA2, RPS5, RIBC1, VAMP8, HSPBP1, NCOA2, SLC40A1, LILRB4, IGFBP4, MAPK1IP1L, DNAJB6, TOGARAM1, CD320, GNLY, PNRC1, GCSAML, ZNF12, MBTD1, LCN12, SIGLEC12, GAB2, WIPF1, SCARF1, PDS5B, ODR4, ECHS1, MYG1, FAM76B, ZNF385C, NABP1, MBLAC2, LATS1, FAM3B, HPSE, VSTM1, HIPK1, ZNF721, GRAMD1C, BAALC, FNIP2, TTC31, UBR5, TRA2A, PPARGC1B, SLC29A2, CDYL2, ATXN1, GPAT3, TFEC, B3GNT7, USP37, MIDEAS, MYO15B, RP2, CTBS, ZCCHC2, MAN2A1, SHPRH, RANBP2, EIF4G2, PMS2, NDUFA9, ACADSB, TCEAL4, SNRPB, TUBB, FAM120A, COLQ, LIN52, LMTK2, ZNF136, TMOD2, RGS9, THNSL2, ABHD14A, GTF2A1, TUBG1, NBPF9, MSH3, CCDC117, CALML6, NDUFV1, ZNF107, OGFRL1, ADISSP, MT-ND6, ASAP1, NBPF8, PODN, DPY19L3, PCSK4, RAPGEF2, PIGA, RHEBL1, CYSRT1, TESK1, FUOM, MED13L, LCAT, CEP97, NXPE3, ASPSCR1, PPP1R12B, SMARCA5, SLK, C8G, SUCO, BAK1, HEY2, ZDHHC17, NAA50, LACTB2, WWP1, SAMD8, ABCG1, UCKL1, TRIM17, GDPD5, KATNBL1, LPIN2, CCL4, NOD2, METTL4, CHD1, RPL39L, IFT80, KLRF1, ACTR3, HDAC9, RPL10, AGAP5, FDXR, RSRC2, NFAT5, FAM167B, XIAP, NENF, PEX10, ZNF611, NR1H3, ZNF585A, MVK, CTU1, BRD10, ZNF628, ARHGEF25, NUP153, CD72, BCL7C, PDPK1, ADGRB2, PFKFB2, SDR42E1, RPL13A, TMEM44, PDK1, EIF6, TIMM44, ULK3, ABO, SLC37A3, MRPL52, ZC3HAV1, NAGLU, HOXC4, BRSK1, GAMT, SLC71A1, ODAD1, ERBB2, DMPK, ARHGAP33, LRRC75B, SCAF11, AP1S1, SP3, ARMC5, CENPT, LRRC8B, SF3B5, EPB41, DHX36, HORMAD1, UPF2, NAA25, BAZ2B, EDEM3, BCL2, UBN2, HYCC2, IRS2, CSGALNACT2, GPR68, SCRN2, RBM33, LGALS2, TMEM176B, NPM2, NPIPB3, HMGXB4, CMTM1, PKN2, EME2, RPS10, SHISA4, SNX10, ELK3, TPR, ERFL, LYPLA1, ZNF439, PGAP3, CRLF3, DNAJB14, TRPS1, ZNF718, SIRT1, KLF6, MPP7, ZNF737, MBD3, PVRIG, DOCK11, CERS6, SMURF2, ARFGEF1, NT5C2, LHX4, RCOR1, PRPF39, SSR4, RABGGTA, TMEM134, ITPRIPL2, SPOPL, PEMT, CLEC4G, CEP131, RAB33B, PUS7, SYTL1, WWC2, SUZ12, FAM234A, AKR1E2, OSBPL11, SLC25A30, EXD3, TBC1D4, RECK, JAG1, ACAP3, DNAJC17, FANCG, STXBP3, KANK3, CENPK, ALCAM, SENP7, KAT2B, PTGES2, TOP1, ZNF100, TRAPPC11, FAM13A, EML4, ZKSCAN1, RCE1, DOCK8, FBXO44, HIVEP1, SENP1, RIGI, FEZ1, SHC2, ZRANB1, ZNF200, KLF5, EPS8L1, TAOK3, PCOLCE, ITK, FBXL15, ZFPM1, MPZL3, PRKDC, SSNA1, NPRL2, EPC2, MELTF, SGMS1, RANBP6, NPAT, KIAA0232, CD8B, ABI1, MXRA8, LACTB, CDC37, RUBCNL, KCNH7, ABHD17A, SLC33A2, RETREG1, NKTR, LRP6, PDLIM5, SNX18, CCDC85B, ZNF708, VPS13C, EDRF1, DPP8, DIP2B, USP34, CATSPER1, FUBP3, TPRN, LGALS9B, GEMIN7, MRPL43, STMN1, ZNF326, ZNF507, TENT4B, USP15, DOCK10, CEP135, MRM1, CASK, CAB39, PPM1D, PICALM, NEDD8, POLR2B, CD19, BZW1, SLC18A2, KLF7, ARID1A, PAN3, VPS33B, UBA6, SLC12A6, PAPOLG, CAVIN2, AKR1A1, TM4SF19, NSMCE1, WDR19, RNF169, SMCHD1, CCDC22, ANKRD36B, REEP3, OMG, PTPRO, B4GALT3, CASP5, SMARCAD1, GABBR1, SGK1, SYNGR3, SRRM1, SGMS2, KIFC3, SLC25A40, STK4, OTUD7A, PCBP4, TRIM22, SPSB2, SOX12, SURF1, ANKRD12, ASPH, ADGRG5, CARD6, PIN1, ZSCAN30, STRN3, FCHSD2, CDC14A, CXXC5, MTMR6, CCAR1, SDF2L1, ZFYVE28, TRPM7, SNRNP25, ATRAID, COX14, TUT7, CHTF18, SNRPN, ZNF148, LSM14A, ARFIP2, RNF113A, RHOC, NR2C2AP, CIB2, CDK19, GZMH, CLIP1, FHIP2A, TGFBR2, DEGS1, CORO7, MYZAP, ELOVL5, SPAG9, HECA, TNFAIP6, RFNG, PPP4R3A, ZNF736, RPS6KA5, MEI1, NAV3, AXIN2, TMEM138, TMEM176A, SPATA13, ATP5MC1, PHF20L1, MAP3K7, MZB1, RAB5A, FAS, PAPOLA, TMEM161B, CR1, MMD, RAB11FIP1, ADAM15, PSMD8, KLHL24, POMGNT1, SDE2, CLK4, ARL6IP4, APOBEC3G, CHCHD10, HIC1, UPK3A, WAC, BIRC3, GPAM, SAMTOR, FNIP1, PDE6B, LCNL1, GNAQ, C6orf120, PM20D2, VKORC1, PCMTD2, TMEM165, RTF1, IPMK, CD7, SECISBP2L, TWSG1, KIR2DL1, B3GNT2, SPNS3, ZEB2, RMI1, ZFYVE16, FAR1, CELF1, DOCK9, BLTP3A, EMSY, SLC19A2, VAMP5, CSF2RB, GZMA, KLRB1, ZNF358, RASA2, RAB21, ZNF853, TMEM256, RB1CC1, WDR26, THOP1, SON, INTS2, KIF27, STXBP5, ACSL4, RPL19, CHUK, CAPN5, MZT2B, KIF19, ZNF518B, IL1RAP, IBTK, FLI1, MAML2, TXNDC16, MAN1A1, ANXA2R, PDE7A, KLHL15, DYRK1A, TRIM25, TWF1, POLI, DNAJC14, CNEP1R1, PAFAH1B3, ZBTB34, MTM1, ZNF638, EDA, ZC3H7A, ADM5, TMEM161A, MPV17L2, FAM229A, RASA1, PLCL1, ERI3, ARRDC5, HHEX, SARS2, SNX22, PWWP2A, MLLT11, PPP1R37, YTHDC1, CD79A, ARK2N, ITSN2, FRYL, TEDC1, BCAT1, NICOL1, HK2, P2RX4, DIPK2A, PAOX, MOSPD2, CMTM6, RASSF4, TBC1D15, TANK, ALKBH8, GLI4, AP4M1, SNRPD2, SNX13, AKR1B1, TRIM23, RABL6, PHF3, HAUS6, BORCS6, MRPL37, PSAT1, MRPS34, USP33, ITFG1, C2orf69, LRSAM1, SCNN1D, PRSS16, FGFBP2, TONSL, HACL2, PALM, TUBG2, LEMD3, CCDC28B, DDB2, EIF5AL1, UXT, MBOAT1, PYROXD1, SLC30A7, EIF3I, IL6ST, C9orf72, FHIP2B, MAGI3, BACH1, RLF, LDAF1, CCDC187, JOSD2, MCTP1, KIR2DL3, ZMIZ2, ZNF608, CCDC154, DNAI7, EMD, JRKL, NOP53, HS3ST3B1, MMP23B, STK38L, TET2, NAPRT, TP53INP1, SKIL, TAF2, ZNF654, DACT1, HIVEP2, ANKRD35, USP1, TTC22, HERC3, TEX264, SERINC3, VAT1, KDM6A, NFKBIZ, TNFAIP8, WRAP53, MASP2, SLC35A5, PIK3CB, HSD17B10, CCDC78, CDK10, SEMA3C, ANKRD26, KLF3, MRPL21, ATG101, CDK13, LIME1, NIPBL, RECQL4, ATM, AP1AR, B4GALT2, SINHCAF, COG3, CCDC102A, PIKFYVE, NEDD1, CCDC82, ZBTB35, PXK, H2AC11, MVD, CSNK2B, FAM110A, ACAP2, UBL3, TMEM258, EGLN1, CHMP4A, F5, RPP25L, HSF1, PMM1, KDM3A, G3BP2, MAMDC4, RBFA, FCRL3, PRKAR1A, USP47, WAPL, FRMD4B, AHCTF1, USP38, BCLAF1, CXCL6, SAT2, SIRT2, MCRS1, SARAF, ELP6, NDUFS7, MTMR4, DSEL, P2RY11, DDX21, SLC25A24, UCN, PUF60, PTGDS, NFYA, RABEP2, LGALS4, HIPK3, INTS6L, HOOK3, DNASE1L2, ADCK2, HLA-DRA, MON2, CNOT6, ZNG1F, SATB1, ABCA3, RGPD8, PELI1, SYNJ1, B3GNT5, SBF2, ZNF518A, PTPRE, ANAPC11, DBN1, CRB2, LZTS1, BACH2, DYNC1LI2, TRIM7, MED23, UBR1, SEPTIN7, C4BPA, CHMP2B, LAIR2, RPL36, ZBTB44, MRPL41, SESN3, USO1, TSNAX, BCL10, VCPKMT, GAB1, SLC35E2B, COX4I1, D2HGDH, ITGA4, NMRAL1, CPNE7, LRRC4, CPNE8, MME, DAPP1, ACADS, SERINC1, PTBP2, RASSF3, GZMM, STX2, ARVCF, BCS1L, DPYD, RB1, DUS1L, TMEM132C, IPCEF1, LRRK2, NOTCH2, POLR2I, UFC1, VPS28, CEP350, DMXL2, NR3C1, LGALS1, XCL2, FASTK, VENTX, TRMU, PSMC3, UNC45B, BAZ2A, SNRPE, CFAP410, PHTF2

Column: 41598_2022_17604_MOESM2_ESM.xlsx-GO_annotation_overlap_genes-Gene_stable_ID
Caption: cortex tissue from ten mice (Df[h15q13]/+) reported by Gordon et al.19 and Al-Absi et al.1**2**  Supplementary Information 2
Genes (366): BBS10, PODN, PAQR8, TONSL, LBR, ITGB1, FBXL6, KRT73, CCDC93, DDX21, ELOVL5, MTDH, HIPK3, TOR1AIP1, FLI1, ZBTB34, PTGS2, ATG101, THUMPD1, FAN1, FZD1, ACSF2, SF3B5, SMPDL3A, PCSK4, ESCO1, ARID2, PIK3C2A, LATS2, CDPF1, PTGES2, DEGS1, ITPRID2, AP4M1, TIE1, NDUFB7, ATXN1L, IGFBP7, C12orf75, ACSL6, SNRK, ADISSP, GPAA1, SKAP2, FAM76B, ZFP36L1, ACSL3, MAGED2, SERPINB6, PLEKHH2, ZMAT1, CDK13, CARD6, IRS2, LLGL2, SLC40A1, FAM120A, HIPK1, HIVEP1, ZFP57, LRRC43, CEP295, USP25, PLXNB1, DOCK11, HOOK3, MAN2A1, TET2, SNAPC2, SIRT2, LRP6, MELTF, ZNF579, AP1S1, CDK5RAP3, TMF1, FPGS, FOSL2, IFI44, ITPRIPL2, ELK3, CCR1, KAT6A, GPAM, PRR5, STK17B, SGMS1, NHERF1, ZNF598, MSL2, MRPL36, ADAM17, ARVCF, ACER2, IQGAP1, DOCK8, ABCA1, CD46, ELF1, SERINC5, TBC1D4, MYDGF, MAP3K1, HIP1, MXD1, UBR5, DLG1, EPB41L5, SNX17, ZFP36L2, STK25, FLAD1, FYB1, VPS13B, RABEP2, TLR8, DENND5A, CDC14A, DGKZ, COPZ1, MAML1, CHD7, LYST, CIAO2B, SDR42E1, ATP7A, PDP1, RTN4R, RBMS1, GTF3C5, LOC102724560, MED13, SOX12, TIMM10, RBFA, FCRL3, PHIP, CIB2, TMEM138, FLVCR1, MAML2, LZTR1, ITPA, EMSY, ITGA4, CACFD1, SLFN5, AFF1, MYO10, TACC1, PUM2, SNAP23, ZNF511, WNK1, JAG1, RNF5, B3GALT4, TM2D3, SPAG9, GPAT3, SEMA3C, SPEN, TMEM176B, ATP11C, CEP97, PPP1R15B, PCF11, UBN2, ATAT1, CHPF, FBXO33, CHCHD10, STX2, RAB11FIP1, ITPR2, TASOR2, MARCHF9, TUBB, URM1, KIDINS220, CCDC85B, FIBP, NOTCH2, PELI2, SCCPDH, TRIM25, COA3, ROCK1, GARRE1, CR1, LRRK2, AMH, CCDC126, PLCH2, BCS1L, SVIL, NUP153, R3HCC1, HLA-DOB, B4GALT2, ATP5MC2, ZC3HAV1, PHF3, NPTN, CERCAM, LDAF1, DUSP16, MCTP1, GPR162, TRPT1, METTL26, TLR4, KAT2B, HES6, TMEM141, CD320, PSMG3, PIK3AP1, MMAB, ATAD2B, POLK, ARHGAP18, ANKRD35, STK4, ARRDC1, TUT7, BTAF1, PLAC8, PPFIA1, SEPTIN1, CELSR1, HSF1, NFE2L2, ARRDC3, IL6ST, ZBTB37, OTUD7A, PRKAG2, ZNF700, SLC75A1, SENP1, MRPL51, IL1R1, TMEM123, DMKN, MTMR10, TGFBR2, DHRS1, RPUSD3, TET3, GPR153, TANK, KIF5B, CAVIN2, PTPN13, RECK, SLC17A5, BDP1, DEGS2, LTBP4, ZNHIT2, HLA-DMA, CEMIP, LSM2, PAFAH1B3, LEPR, PPP4R3A, ETHE1, STK26, HPSE, NUFIP2, CRLF3, AKR1A1, PIH1D1, CACNB3, ANTKMT, RBM41, MC1R, APPL2, PDLIM5, TESK1, HGH1, PAG1, SLC25A40, GNA13, MYSM1, CPNE7, NUTF2, CDK19, AGO3, COMMD4, RBM25, CHD1, F2RL1, ULK3, SF3B1, B4GALT7, DICER1, NICOL1, RANBP9, PRSS22, RRM2B, POMC, KLF13, USP53, RSRP1, PPP1R37, ZNF24, FNDC10, ITGA6, SPTY2D1, TENT5A, RHOT2, SLC12A6, PHF2, PTAR1, PIK3R3, MRPL52, MYLIP, SMURF2, H2AX, REEP3, TRPS1, TMEM43, LRSAM1, BACH1, NSMCE1, ETS1, XRN1, NSD3, COMTD1, PGM5, BTBD7, NR2C2AP, ZZZ3, MRPS12, C8orf76, AGO2, ARRDC4, HMG20A, SLC25A1, BORCS6, RNF19A, BRAF, BTBD6, CSF2RB, BRWD3, VAT1, FAS, COL6A2, KMT2C, AKR1E2, TRIB1, PDLIM1, SIPA1L2, EPAS1, ACD, NELFB, ZBTB1, AGL, KDM7A, BAZ1A, MCMBP, CYB561D2, NRSN2, EDA

Column: 41598_2022_17604_MOESM2_ESM.xlsx-GO_annotation_overlap_genes-Gene_name
Caption: cortex tissue from ten mice (Df[h15q13]/+) reported by Gordon et al.19 and Al-Absi et al.1**2**  Supplementary Information 2
Genes (366): FAN1, RSRP1, ATP5MC2, FAM76B, ABCA1, SIPA1L2, TUT7, ZFP36L1, WNK1, KLF13, MARCHF9, RABEP2, FOSL2, CDPF1, LEPR, PLCH2, SDR42E1, RBMS1, TONSL, SKAP2, C12orf75, MYLIP, ETHE1, RAB11FIP1, PCSK4, JAG1, REEP3, IL6ST, CEP295, ZZZ3, ACSF2, ARRDC3, ARRDC4, DMKN, MC1R, TET3, DHRS1, ITGA6, DDX21, SEPTIN1, KAT2B, RNF19A, FCRL3, PIK3R3, TRPS1, ATG101, BDP1, COMMD4, CRLF3, TIMM10, RBM41, PSMG3, TENT5A, PCF11, LRRC43, MCMBP, CCDC126, PHF2, NPTN, GPAT3, F2RL1, LSM2, CHD1, TMEM141, SF3B5, TOR1AIP1, MELTF, FNDC10, AGO3, AGO2, NSD3, SERINC5, SGMS1, SNX17, GNA13, MAGED2, PDLIM5, NFE2L2, PRKAG2, UBR5, ATAT1, TIE1, ZNF700, BTBD7, CERCAM, STK4, CDK5RAP3, ROCK1, EDA, CD320, RANBP9, IFI44, LATS2, R3HCC1, HES6, PGM5, FLI1, FIBP, BORCS6, ATP7A, NOTCH2, SIRT2, MED13, SEMA3C, SLC40A1, SLC75A1, CACFD1, ZBTB1, FZD1, STK17B, GARRE1, DGKZ, DUSP16, SLC17A5, CIAO2B, NHERF1, EPB41L5, ACSL3, BBS10, COMTD1, ITGB1, PPP1R15B, MTMR10, KAT6A, ADAM17, GPR153, ITGA4, HMG20A, CAVIN2, C8orf76, TRPT1, GPAM, HOOK3, HIP1, CELSR1, TMF1, SNRK, EMSY, ITPRIPL2, PPP4R3A, ELOVL5, THUMPD1, MAML1, IRS2, MAP3K1, CHCHD10, PTGS2, PLEKHH2, STX2, TRIB1, FAS, RECK, SPTY2D1, POMC, IQGAP1, MXD1, ZFP57, MRPL52, SNAP23, PAG1, KDM7A, CCR1, ZFP36L2, USP25, GPAA1, ATP11C, CD46, B4GALT7, AGL, SMURF2, NUP153, TLR8, MYSM1, ATAD2B, KIDINS220, CDC14A, MRPS12, DENND5A, SPEN, CHPF, TACC1, ACSL6, HSF1, PAK6, TANK, LZTR1, SOX12, GTF3C5, POLK, PRSS22, COPZ1, RHOT2, ZNF579, PLAC8, ANTKMT, FAM120A, METTL26, SLC25A1, PODN, HLA-DMA, AKR1A1, ACER2, URM1, TET2, CEMIP, TMEM123, MCTP1, ZC3HAV1, DEGS1, VAT1, USP53, TASOR2, MRPL36, BAZ1A, FBXL6, H2AX, SVIL, PIH1D1, STK25, PTPN13, BCS1L, ETS1, MYDGF, SLC25A40, MMAB, PPFIA1, LTBP4, FBXO33, RRM2B, EPAS1, ADISSP, CHD7, FLVCR1, ULK3, ARVCF, ZNHIT2, COA3, AFF1, CR1, TMEM176B, FPGS, DEGS2, HIPK3, SMPDL3A, MAML2, RNF5, TRIM25, PTGES2, KRT73, PHIP, CIB2, LRSAM1, SENP1, NUFIP2, NELFB, PPP1R37, B3GALT4, ITPRID2, BTAF1, DOCK11, PAQR8, ZNF24, CSF2RB, HPSE, AP4M1, PELI2, TUBB, HLA-DOB, NSMCE1, LBR, HIVEP1, ZBTB34, HGH1, GPR162, IGFBP7, ZBTB37, VPS13B, HIPK1, ARRDC1, RBM25, XRN1, PLXNB1, KIF5B, PRR5, LRRK2, BACH1, CPNE7, ITPA, SERPINB6, TESK1, TMEM138, SCCPDH, FYB1, NDUFB7, BRWD3, RPUSD3, PIK3C2A, PTAR1, TM2D3, CEP97, AP1S1, ATXN1L, CARD6, TLR4, DOCK8, LYST, CDK19, TBC1D4, PDP1, ZNF511, NICOL1, BTBD6, SF3B1, MSL2, SPAG9, CDK13, FLAD1, IL1R1, ZNF598, MYO10, ESCO1, AMH, TGFBR2, RTN4R, B4GALT2, PAFAH1B3, APPL2, CCDC85B, ARHGAP18, TMEM43, STK26, PIK3AP1, DLG1, ITPR2, PHF3, ANKRD35, SLFN5, BRAF, KMT2C, DICER1, OTUD7A, PUM2, ARID2, LDAF1, COL6A2, LRP6, NRSN2, RBFA, PDLIM1, NUTF2, NR2C2AP, AKR1E2, ELK3, UBN2, MRPL51, CACNB3, CCDC93, LLGL2, CYB561D2, MAN2A1, SNAPC2, SLC12A6, ZMAT1, MTDH, ACD, ELF1
